Paper: PMC4203003 (part 3 of 3)
Source: Rummagene, which extracts columns of genes from supplementary tables. Genes are given as human symbols even where the study used another organism, and not in the table's order.

Column: tp201470x1.xls-STable10-Hypomethylated_CpGs_vs_upregulated_Transcripts_BA10
Caption: Click here for additional data file
Genes (31): KIF1C, ITGB2, ALPL, NTSR2, TNFRSF1A, HIPK2, BCAN, HAMP, CACHD1, WAS, SERTAD1, GNA12, HAVCR2, TAP1, C1QB, SRGN, SERPINA3, CTSH, LAPTM5, C1QC, ZFP36, KCNN3, PLOD3, SLC16A3, RHBDF2, ADM, COL20A1, CMTM7, TYROBP, CD74, LCP1

Column: tp201470x1.xls-STable10-Hypermethylated_CpGs_vs_downregulated_Transcripts_BA10
Caption: Click here for additional data file
Genes (13): SLC39A10, STAMBPL1, MAL2, PRKCE, CBLN2, RBFOX1, PAK1, HAPLN4, CACNA2D3, CABP1, ME3, NMNAT2, FAM3C
